Source: Rummagene, which extracts columns of genes from supplementary tables. Genes are given as human symbols even where the study used another organism, and not in the table's order.

Genes (6): TLR2, TLR1, TLR7, TLR5, TLR4, TLR3
Column: pone.0267792.s004.docx-0-Unnamed_0
Caption: with the stage (IA–IIA vs. IIB–III; S3 Table) or NAT regimen (radiation-based vs. chemo-only; **S4 Table**)  TLR expression intensity analyzed against neoadjuvant therapy regimen.Neoadjuvant therapy regimens were divided into chemo-only and radiotherapy-based.(DOCX)  Click here for additional data file

Paper: PMC9089880
